Source: Rummagene, which extracts columns of genes from supplementary tables. Genes are given as human symbols even where the study used another organism, and not in the table's order.

Genes (5): F2 PLEKHM1 DIO2 RLN2 C2
Column: main.nxml--PEG_8000
Caption: Based on these findings we developed a crystallization screen for TCR/pMHC complexes (**Tables 1A**)  TOPS screen conditions 1–48A6B6C6D6E6F6G6H6

Genes (5): MAB21L3 GPANK1 C5 F5 ARHGEF15
Column: main.nxml--Unnamed_5
Caption: Based on these findings we developed a crystallization screen for TCR/pMHC complexes (**Tables 1A**)  TOPS screen conditions 1–48A6B6C6D6E6F6G6H6

Genes (6): C6 HMX1 ATP5PF ACKR2 TWF1 CLIC1
Column: main.nxml--Unnamed_6
Caption: Based on these findings we developed a crystallization screen for TCR/pMHC complexes (**Tables 1A**)  TOPS screen conditions 1–48A6B6C6D6E6F6G6H6

Paper: PMC3404460
